Gene lists read by software from the paper's tables and supplementary files (Rummagene). Names were converted to human gene symbols, whatever the organism studied; row order is not kept.

Genes (1396): A4GALT ABAT ABCA13 ABCA2 ABCA5 ABCB1 ABCC2 ABCD4 ABHD14B ABTB1 ACACB ACAP1 ACAP3 ACBD4 ACCS ACE2 ACOT11 ACP3 ACSM3 ACVR1B ADAM28 ADAM33 ADAMTS1 ADAMTS4 ADARB1 ADGRB2 ADGRG1 ADGRG3 ADGRL1 ADPRS ADRB2 ADSS1 AFG1L AGA AGAP2 AGBL2 AGBL5 AGPAT3 AGRN AHCYL2 AIG1 AJM1 AK8 AKIRIN2 ALDH1A1 ALDH3B1 ALDOB ALDOC ALKBH6 ALOX5 ALPK1 ALPL AMBRA1 AMDHD1 AMIGO1 AMIGO2 AMT ANGEL1 ANKRD53 ANKRD6 ANO9 ANTXR1 ANXA5 AP3M2 AP5Z1 APCDD1 APH1B APLP1 APMAP APOBEC1 APP APPL2 AQP5 ARB2A ARF5 ARHGAP24 ARHGEF10L ARHGEF25 ARL14EP ARL16 ARL4C ARMC12 ARMC3 ARMC9 ARMCX5 ARMH1 ARRDC2 ARRDC3 ARRDC4 ARSA ARSD ARSK ASAP3 ASB15 ASB9 ASS1 ATAT1 ATG10 ATG13 ATG14 ATG16L2 ATG2A ATOSA ATP1A1 ATP6V1B1 ATP8A1 ATP8B3 ATP9A ATXN7L1 AXIN2 AZIN2 B3GALT4 B4GAT1 B9D1 BACE1 BAHCC1 BAZ2B BBOF1 BBS12 BBS2 BBS4 BCAM BCAS1 BCAS4 BCL2L11 BCL2L14 BDH2 BEND6 BICC1 BICD1 BKGD BLNK BMAL2 BMF BNIP3 BPHL BPI BSG BST2 BTBD2 BTBD8 BTBD9 BTRC C12orf57 C16orf46 C1R C1RL C1S C1orf116 C1orf167 C22orf23 C2orf42 C2orf81 C3 C4orf36 C6orf52 CA2 CABCOCO1 CABP7 CACNB3 CADM1 CADPS2 CALCOCO1 CALML4 CAMK1D CAPN1 CARF CARHSP1 CASTOR1 CASZ1 CATSPERG CBARP CCDC107 CCDC148 CCDC15 CCDC157 CCDC158 CCDC159 CCDC160 CCDC171 CCDC181 CCDC186 CCDC191 CCDC198 CCDC30 CCDC57 CCDC9B CCNDBP1 CCNG2 CCPG1 CCS CD74 CD81 CD82 CDC14A CDC14B CDH16 CDKL4 CDKN1B CELSR1 CELSR2 CEMIP2 CEND1 CEP19 CEP250 CERK CERKL CES2 CETN2 CFAP119 CFAP126 CFAP184 CFAP20DC CFAP210 CFAP221 CFAP276 CFAP300 CFAP410 CFAP418 CFAP54 CFAP69 CFAP70 CFAP91 CFD CFI CFTR CHD2 CHD6 CHGA CHKA CHN1 CHN2 CHRM4 CHRNB4 CHRNE CHST1 CHST14 CHST4 CIMIP2B CIMIP6 CIRBP CISD1 CITED2 CLBA1 CLCN2 CLCN4 CLDN10 CLDN2 CLHC1 CLIC4 CLK1 CLMN CLTRN CLU CLXN COL18A1 COL21A1 COL27A1 COL4A1 COL4A2 COPZ2 COQ8A COXFA4L3 CPAMD8 CPE CPEB3 CPEB4 CPM CREB3L1 CREBL2 CREBRF CRIM1 CROCC CRY2 CRYAB CRYM CSPP1 CSTPP1 CTDSP2 CTSA CTSF CTSH CTSS CTTNBP2 CUBN CUL7 CUX1 CXorf38 CYB561D1 CYBRD1 CYP20A1 CYP27A1 CYP2U1 CYP39A1 CYP4V2 CYSTM1 DAB2 DAB2IP DACH1 DAW1 DBN1 DBP DCDC2 DDAH2 DDO DDX60 DECR1 DECR2 DENND2A DENND2B DENND5A DENND6B DEPDC7 DEPTOR DGAT2 DHDH DHRS1 DHRS11 DHRS3 DHX40 DHX58 DIPK1A DIS3L2 DISP3 DLG2 DLL4 DMAC2L DMTN DNAAF9 DNAH11 DNAI4 DNAI7 DNAJB13 DNAJB4 DNAJC12 DNAJC22 DNAJC30 DNAL1 DNAL4 DOCK11 DOK2 DORIP1 DPCD DPP7 DPYD DQX1 DRC1 DRC10 DRC2 DRC3 DRC8 DRC9 DSTYK DUSP16 DUSP18 DUSP22 DUSP26 DYDC2 DYNC2H1 DYNC2I1 DYNLRB2 DYNLT4 DYRK1B DYRK3 DYSF E4F1 EBPL ECH1 ECM2 EDA EFCAB6 EFEMP1 EFHC1 EFNA1 EFNA4 EGF EGFL7 EGLN3 ELL3 EML1 EMX2 ENKD1 ENOSF1 ENOX2 ENPP5 EPB41L4A EPHX1 EPHX3 EPM2A EPOR ERBB2 ERBB3 ERBB4 ERICH2 ERICH5 ERO1B ETFB EVA1B EVC EVC2 EVI5L EVL EVPL EXD1 EXD3 EZH1 FAM110B FAM117B FAM131A FAM131B FAM131C FAM13A FAM149A FAM161B FAM168A FAM171A2 FAM193B FAM234B FAM53A FAM78A FAM8A1 FAN1 FANK1 FARP1 FAXDC2 FBLIM1 FBLN5 FBLN7 FBP1 FBP2 FBXL2 FBXL20 FBXL4 FBXO15 FBXO2 FBXO25 FBXO32 FBXO8 FBXW9 FCGRT FCHSD1 FGF1 FGF9 FGFR2 FGFR3 FGFR4 FGFRL1 FGGY FHIT FIBCD1 FKBP14 FLOT1 FLRT3 FLYWCH2 FMO5 FNBP1 FNDC5 FOXJ1 FOXO4 FRAS1 FUCA2 FUOM FURIN FUZ FXYD2 FYCO1 FZD4 GAA GABARAPL1 GABARAPL2 GABBR1 GABRA3 GADD45G GALK1 GALM GALNS GALNT11 GALNT12 GALNT16 GAMT GANC GAREM2 GARIN5A GAS2L2 GBA1 GCGR GCNT2 GDF11 GDF9 GDPD1 GDPD5 GFOD2 GGA2 GIGYF1 GJB1 GKAP1 GLB1L GLCCI1 GLIS2 GLIS3 GLYCTK GNA14 GNB5 GOLIM4 GPC4 GPLD1 GPR108 GPR137B GPR160 GPR176 GPT GRAMD1C GRB7 GRK3 GSDME GSTM4 GSTZ1 GTF3C1 GTPBP2 H2AJ H6PD HACD4 HACL1 HAS3 HBP1 HCFC1R1 HDAC11 HDAC5 HDAC6 HFE HHAT HIBADH HID1 HINT2 HKDC1 HLA-DRA HLF HMGCL HNF1B HNF4A HNF4G HOGA1 HOMER3 HOMEZ HOXA13 HOXA2 HOXA3 HOXB13 HOXB2 HOXB8 HOXC4 HOXC6 HPCAL4 HPGD HSBP1L1 HSD11B1L HSD17B14 HSD17B6 HSD17B8 HSPA1L HSPB1 HTR7 HVCN1 HYI HYKK IDUA IFFO1 IFI44 IFI44L IFIT1 IFIT2 IFNE IFNLR1 IFT122 IFT172 IFT27 IFT38 IFT43 IFT56 IFT80 IFT81 IGDCC3 IGF2 IGFBP4 IGFBP7 IGFLR1 IGSF3 IKZF2 IL17RB IL1R1 ILDR1 INAVA INCA1 INPP5E INPP5J INPP5K INSYN1 IQCE IQSEC1 IRF5 IRF7 IRF9 IRX3 IRX5 ISG15 ITGA1 ITM2C ITPKC IVNS1ABP IZUMO1 JARID2 JCHAIN KANK1 KAT2B KATNIP KCNH3 KCNJ16 KCNK5 KCNQ1 KCP KCTD1 KCTD21 KDM3A KDM5B KDM7A KHK KIAA0319L KIAA0825 KIAA1614 KIAA1755 KIAA1958 KIDINS220 KIF12 KIF13B KIF27 KIF9 KIFC2 KLC3 KLC4 KLF11 KLF9 KLHL14 KLHL24 KRABD3 L3MBTL1 L3MBTL3 LAMB2 LAMB3 LAMP2 LARGE1 LBH LBP LBX2 LCAT LGALS2 LGALS3BP LGALSL LIAT1 LIMCH1 LIMD2 LIMK2 LMF1 LMNTD2 LOXL3 LPCAT2 LRAT LRFN3 LRGUK LRPAP1 LRRC34 LRRC46 LRRC49 LRRC73 LRRC75B LRRIQ1 LRRK2 LSAMP LTBP3 LY6E LYPD6B MAB21L3 MACROD1 MAGI1 MAGIX MAK MAN1C1 MAN2A2 MAN2C1 MAP1A MAP1LC3A MAP3K1 MAP4K1 MAP4K3 MAP4K5 MAP7D2 MAPK15 MAPK8IP1 MAPRE3 MARCHF8 MAU2 MAVS MB21D2 MBTD1 MCCD1 MCOLN1 MEAK7 MEIS3 MELTF METTL24 METTL27 MFAP3L MGAT3 MGMT MIB2 MINDY2 MKS1 MLF1 MLH3 MLXIPL MME MMP14 MMRN2 MNMIP1 MNS1 MOCS1 MOK MORN4 MPPE1 MSLN MTARC2 MTFR1L MTMR10 MTSS1 MTURN MX1 MX2 MXD1 MXD4 MYCBPAP MYH14 MYLIP MYO1B MYO1D MYO5C MYORG MYRF MZF1 N4BP2L1 NAA16 NAPRT NAT14 NATD1 NAXD NBEA NBR1 NCALD NCKAP5L NCOA1 NCOA2 NCSTN NDRG2 NECAB3 NEK10 NEK11 NEK8 NENF NEO1 NEU3 NFAT5 NFATC1 NFATC4 NFE2L1 NFIA NICN1 NICOL1 NIPAL3 NIPSNAP1 NISCH NIT2 NMB NMNAT2 NOL4L NOP53 NOTCH3 NPAS2 NPC2 NPDC1 NPHP1 NPHP4 NPR1 NR3C1 NREP NRP1 NRXN2 NSUN7 NTN4 NUDT13 NUDT2 NUDT8 NUPR1 NUPR2 NXPH3 NYAP1 NYNRIN OAS3 OCIAD2 ODAD3 ODAD4 OGFR ONECUT1 OPHN1 ORAI2 ORC3 OSBPL1A OSCP1 OSR2 OTUB2 OTX1 OVGP1 P2RX4 P2RY14 P4HTM PAIP2B PALM PAPOLG PAPSS2 PATJ PAX8 PBXIP1 PCBD1 PCDH7 PCDHGC5 PCED1A PCGF2 PCMTD1 PCMTD2 PCSK4 PCSK5 PCTP PCYOX1L PDCD4 PDE1A PDE9A PDGFC PDGFD PDK3 PDK4 PDZK1 PDZK1IP1 PEBP4 PELI3 PEPD PER2 PEX10 PEX11B PEX11G PEX26 PEX7 PFKL PGAP3 PGGHG PHC1 PHF21A PHKA1 PHLDB3 PIGH PIGR PIGS PIH1D2 PIK3IP1 PINK1 PITPNM1 PITX2 PKD2 PKHD1 PKIG PKP4 PLA2G2C PLA2G6 PLAG1 PLBD2 PLCXD1 PLCXD3 PLD3 PLEKHA1 PLEKHA2 PLEKHA7 PLEKHG1 PLEKHH1 PLEKHM3 PLPP3 PLPPR2 PM20D2 PNPLA4 PNPLA7 PNPO PNRC1 PODN POFUT4 POU2AF1 POU2AF2 POU2AF3 PPCDC PPIP5K1 PPP1R12B PPP1R14A PPP1R1B PPP1R3C PPP2R5A PPT2 PRAM1 PRKCSH PROB1 PROCA1 PROSER2 PRR15L PRSS12 PRSS8 PSD PTOV1 PTP4A3 PTPN14 PTPRJ PTPRS PXDC1 PYGL QSOX1 RAB11FIP4 RAB17 RAB26 RAB36 RALGAPA2 RALGPS1 RAMP1 RANBP3L RAP1GAP RAPGEFL1 RARG RARS2 RASL11A RASSF10 RASSF9 RBM5 RBPMS2 RCAN1 RCBTB2 RCOR3 RDH10 RDH5 RELT RENBP REPS2 RERG RETREG3 RFX2 RFX3 RGS11 RGS22 RHOU RHPN1 RIBC1 RIIAD1 RILP RIMBP2 RIN2 RIN3 RIPOR2 RLBP1 RNASE4 RNASEL RNF122 RNF215 RNF32 RNF39 RNF5 RNLS ROPN1L RORC RPGR RPGRIP1L RPH3AL RPS6KL1 RRAGD RSBN1 RSPH14 RSPH3 RSPH9 RSRP1 RTP2 RUNDC3B RUNX1 RWDD2A RWDD3 RXRB S100P SACK1E SALL2 SAMD11 SAMTOR SAT1 SCAND1 SCARB2 SCG3 SCG5 SCMH1 SCNN1A SCP2 SCRN2 SCTR SCUBE3 SDC3 SECISBP2L SELENON SELENOP SEMA4B SEMA4D SEMA4G SEMA5A SEMA6B SEMA6C SEPTIN5 SERHL2 SERPINF2 SERPING1 SESN2 SFTPD SGPP2 SGSH SGSM2 SH2D3A SH3BP2 SHLD2 SHROOM1 SHROOM4 SIAE SIDT2 SIK2 SLC10A2 SLC12A2 SLC15A2 SLC16A12 SLC16A13 SLC16A2 SLC16A4 SLC1A7 SLC22A12 SLC22A2 SLC23A1 SLC25A21 SLC25A23 SLC26A1 SLC26A11 SLC27A1 SLC27A3 SLC2A12 SLC2A4 SLC2A9 SLC33A2 SLC35E2B SLC35E4 SLC37A4 SLC38A3 SLC39A4 SLC41A3 SLC43A2 SLC44A3 SLC44A4 SLC46A3 SLC49A4 SLC5A9 SLC6A12 SLC6A6 SLC75A1 SLC7A4 SLC8B1 SLIT3 SMAD3 SMARCA2 SMARCD3 SMIM14 SMIM3 SMO SMPD1 SMTNL2 SMYD4 SNCG SNED1 SNX24 SNX29 SNX32 SOCS3 SORBS1 SORD SORL1 SPA17 SPACA9 SPAG1 SPAG4 SPAG6 SPARCL1 SPATA17 SPATA24 SPATA6L SPESP1 SPHK1 SPRY1 SPSB3 SRCIN1 SRD5A1 SSBP3 SSC5D SSPN ST3GAL6 ST6GALNAC2 STARD10 STAT3 STEAP3 STK11IP STMN3 STOM STYXL1 SUGCT SUMO4 SUOX SUSD6 SWT1 SYCP2 SYNC SYNE1 SYNGAP1 SYNM SYT11 SYT5 SYT7 SYTL2 SZT2 TAPBP TBC1D4 TBCK TBKBP1 TBXAS1 TCAP TCEA2 TCN2 TCP11 TCP11L1 TCP11L2 TCTN1 TCTN2 TDRP TEAD3 TEF TEKT1 TEP1 TESK1 TESK2 TEX26 TEX264 TEX9 TFCP2L1 TFEB TGFBR3 THAP9 THNSL2 THRA THSD4 TIGD4 TIGD5 TIGD6 TIMP2 TJP3 TK2 TKFC TLE2 TLE3 TMBIM6 TMC4 TMEM132A TMEM140 TMEM141 TMEM145 TMEM150A TMEM164 TMEM17 TMEM171 TMEM184A TMEM200A TMEM222 TMEM229B TMEM234 TMEM237 TMEM240 TMEM25 TMEM254 TMEM37 TMEM38A TMEM42 TMEM50A TMEM59 TMEM59L TMEM64 TMEM67 TMEM8B TMPRSS12 TMPRSS6 TMUB2 TNFRSF11A TNIP3 TNK2 TNNI3 TNS1 TNS2 TOB2 TOM1L1 TP53I3 TP53INP1 TPGS1 TPP1 TPST1 TRAFD1 TRIL TRIM9 TRMO TRPC1 TRPM3 TRPM8 TSC2 TSC22D3 TSC22D4 TSGA10 TSHZ1 TSNAXIP1 TSPAN1 TSPAN14 TSPAN15 TSPAN33 TSPAN5 TSPYL5 TST TTC21A TTC22 TTC23L TTC34 TTC38 TTC8 TWSG1 TXNIP UBAP1L UBE2H UBE2L6 UBTD1 UBXN10 UBXN11 UCKL1 UNC119 UNC13B UNC5CL UNKL UPK3B USE1 USH1C USP11 USP20 USP49 USP54 UVRAG VASN VAX2 VEGFA VEPH1 VILL VLDLR VMO1 VNN1 VPS13B VPS37D VPS9D1 VRK3 VSIG10 VSIG10L VSIR VWA1 VWA2 VWA3A VWA5B2 WASL WBP1L WBP2 WDFY2 WDPCP WDR19 WDR31 WDR90 WDR97 WFDC2 WFS1 WIPI1 WLS WNT2 WNT5B WNT9A WSB1 XKR8 XPR1 XYLT2 YBX2 YIPF1 YPEL1 YPEL2 YPEL3 YPEL5 ZBTB20 ZBTB25 ZBTB34 ZBTB37 ZBTB4 ZBTB47 ZBTB7C ZC2HC1C ZC3H6 ZCWPW2 ZDHHC1 ZER1 ZFAND3 ZFP14 ZFP30 ZFP62 ZFTA ZFYVE1 ZFYVE28 ZHX1 ZHX2 ZHX3 ZKSCAN1 ZKSCAN5 ZKSCAN8 ZMYND10 ZNF12 ZNF134 ZNF180 ZNF189 ZNF197 ZNF2 ZNF214 ZNF227 ZNF234 ZNF260 ZNF264 ZNF268 ZNF287 ZNF292 ZNF3 ZNF329 ZNF331 ZNF333 ZNF35 ZNF383 ZNF395 ZNF432 ZNF446 ZNF45 ZNF467 ZNF484 ZNF510 ZNF514 ZNF526 ZNF527 ZNF572 ZNF575 ZNF582 ZNF606 ZNF618 ZNF619 ZNF624 ZNF629 ZNF653 ZNF688 ZNF689 ZNF697 ZNF699 ZNF703 ZNF782 ZNF785 ZNF790 ZNF791 ZNF81 ZNF821 ZNF827 ZNF84 ZNF850 ZNF853 ZPLD1 ZSCAN2 ZSCAN30 ZSCAN31 ZSWIM4
Column: mmc5.xlsx-Table_S4-Unnamed_4
Caption: genes with FPKM >1 in at least one sample. Among ∼2,000 DE genes found (**Table S4**)  Table S4. Differential Expression Results for WT and AVL9- or DENND5A-KD Cells, Related to Figure 4

Genes (820): ABCE1 ABRACL ACLY ACOT7 ACSL1 ACTR3 ADGRE5 ADRA1B AEN AFG2A AFMID ALDH18A1 ALDH1L2 ALYREF AMD1 ANAPC1 ANAPC7 ANKLE1 ANKRD13B ANKRD22 ANLN ANXA1 ANXA10 ARF6 ARHGAP11A ARHGEF26 ARHGEF39 ARMC6 ASPM ATAD2 ATAD5 ATIC ATP10A ATP8B4 AUNIP AURKA AURKB B3GALT5 BAK1 BAMBI BARHL2 BATF3 BCAT1 BIRC5 BLM BLVRB BMP4 BORA BRCA1 BRCA2 BRIP1 BRIX1 BTK BUB1 BUB1B BYSL C18orf21 C1QBP C5orf22 C5orf34 C9orf40 CABYR CAD CAVIN3 CCDC150 CCDC163 CCDC86 CCNA2 CCNB2 CCNB3 CCND1 CCND2 CCNE1 CCNE2 CCNF CCT2 CCT4 CCT5 CCT6A CCT8 CD38 CD40 CDC16 CDC20 CDC25A CDC25B CDC25C CDC45 CDC6 CDC7 CDCA2 CDCA3 CDCA4 CDCA5 CDCA7L CDCA8 CDK1 CDK4 CDKN1A CDR2 CDT1 CENPA CENPE CENPH CENPI CENPK CENPL CENPM CENPN CENPO CENPP CENPQ CENPU CENPW CEP128 CEP152 CEP41 CEP55 CEP72 CEP83 CEP89 CHAF1A CHAF1B CHEK1 CHEK2 CHORDC1 CHTF18 CIDEC CINP CIP2A CIT CKAP2L CKAP4 CKS2 CLSPN CMSS1 CNOT9 COL9A2 COMMD8 COTL1 CPAP CRELD2 CSE1L CSF2 CSKMT CTBS CTH CTPS1 CTSE CWF19L1 CYC1 CYCS CYP1A1 CYP51A1 CYRIB DAZAP1 DBF4 DBF4B DBR1 DCK DCLRE1B DDIAS DDX18 DDX21 DDX27 DDX39A DDX46 DDX49 DDX51 DDX54 DEPDC1 DEPDC1B DGKH DHODH DHTKD1 DHX15 DHX33 DHX37 DIAPH3 DIMT1 DIS3 DLAT DLGAP5 DNA2 DNAJC9 DNMT1 DNPH1 DOCK4 DPH2 DPH3 DPP9 DPYSL3 DSC3 DSCC1 DSG3 DSN1 DTL DUSP1 DUSP4 DUSP6 E2F1 E2F7 E2F8 EAF2 ECE2 ECT2 EDIL3 EFCAB10 EFNB2 EHD4 EIF1AX EIF2B1 EIF2S1 EIF3B EIF3J EIF4G1 ELAC2 ELAVL1 ELOVL4 EMC8 EME1 ENOPH1 ENTPD3 EPHB2 ERCC6L ERI1 ESCO2 ESPL1 ETV4 EVA1C EXO1 EXOC3L1 EXOSC8 EXOSC9 EZH2 F3 FAM241A FANCA FANCB FANCC FANCD2 FANCI FANCM FAR1 FAR2 FARSA FASN FBL FBLN1 FBXO27 FBXO5 FEN1 FGFBP1 FIRRM FKBP11 FKBP4 FOS FOSB FOSL1 FOXM1 FOXRED1 FRMD3 FST FSTL3 FTSJ3 FUS FXYD5 G3BP1 G6PD GABBR2 GADD45GIP1 GALE GAR1 GAS2L3 GBP5 GCAT GCLM GCSH GEM GEN1 GET1 GINS2 GINS4 GJB3 GJC1 GMNN GNG2 GNL3 GPAT3 GPATCH4 GPD1L GPN3 GPR68 GPRC5A GPSM2 GRWD1 GSPT1 GSTCD GTPBP4 GTPBP8 GTSE1 H1-2 H2AC20 H2AX H2BC11 HASPIN HAUS5 HAUS6 HAUS7 HAUS8 HELLS HEPH HGH1 HJURP HK2 HMGA1 HMGB1 HMGB2 HMGCR HMMR HMOX1 HNRNPA2B1 HNRNPAB HNRNPD HNRNPH1 HNRNPM HOOK1 HOXB9 HPDL HR HRAS HROB HSP90AB1 HUS1 HYCC1 IDI1 IFRD1 IGF2BP1 IL15RA IL17RD IL1RN IL33R ILF2 INCENP INHBA IPO11 IQGAP3 ISG20L2 ITGB1BP1 JPH1 KCNAB2 KCTD14 KCTD9 KIF11 KIF14 KIF15 KIF18A KIF18B KIF20A KIF20B KIF22 KIF23 KIF2C KIF5B KIFC1 KITLG KNL1 KNSTRN KNTC1 KPNB1 KRT14 KRT80 LARP4 LDLR LETM1 LIFR LIG1 LIPG LLPH LMNB1 LONRF2 LOX LRFN4 LRP8 LRPPRC LRR1 LRRC59 LRRC8C LSM4 LSM5 LSM7 LYAR MAD2L1 MALL MANF MAP2K3 MAPK6 MAPRE1 MASTL MCM10 MCM2 MCM3 MCM4 MCM5 MCM6 MCM7 MCUB MDFI MDGA1 MED28 MELK METTL16 MFSD2A MGARP MIS18A MIS18BP1 MKI67 MMS22L MND1 MOB4 MPHOSPH10 MPV17L2 MRM1 MRPL3 MRPL35 MRPL46 MRPL51 MRPS10 MRPS12 MRPS28 MSH2 MT-ND1 MT-ND2 MTBP MTFR2 MTHFD1L MTHFD2 MTMR2 MYB MYBBP1A MYBL1 MYBL2 MYC N4BP3 NAA15 NAA25 NAF1 NAT10 NAV2 NAV3 NCAPD2 NCAPD3 NCAPG NCAPG2 NCAPH NDC1 NDC80 NDE1 NDNF NDUFAF4 NEK2 NETO2 NFKBIA NGF NIFK NIP7 NKAIN1 NKRF NLE1 NOB1 NOC3L NOC4L NOG NOL6 NOL7 NOLC1 NOP16 NOP2 NOP56 NOP58 NQO1 NRG1 NSD2 NUCLEOLIN NUDT1 NUDT19 NUF2 NUFIP1 NUMBL NUP107 NUP133 NUP155 NUP160 NUP205 NUP35 NUP43 NUP85 NUP93 NUSAP1 NXF1 ODC1 OIP5 ORC1 ORC4 ORC6 OSGIN1 OTUD6B OVOL1 P4HA3 PA2G4 PABIR2 PABPC4 PAK1IP1 PALB2 PALLD PANX1 PARPBP PCNA PCSK6 PDE12 PDSS1 PFDN4 PFKP PFN1 PHAX PHF19 PHLDA1 PINX1 PIR PITRM1 PKMYT1 PLA2G3 PLAUR PLK1 PLK2 PLK3 PLK4 PLXNC1 PMAIP1 PMPCA PNO1 POC1A POLA1 POLA2 POLD1 POLE POLR1A POLR1B POLR1F POLR1G POLR3D POLR3E POLR3F POLR3G POLR3K POP1 POP5 POU3F2 PPA1 PPARGC1B PPAT PPID PPIF PPIH PPRC1 PRC1 PRDM1 PRELID3B PRIM2 PRMT1 PRMT5 PRPF4 PRR11 PRSS23 PRTFDC1 PSAT1 PSMC3IP PSMD1 PTGER2 PTGR1 PTMA PTPRB PUM3 PVR PWP1 PYCR1 QTRT2 RAB31 RACGAP1 RAD1 RAD18 RAD51 RAD51AP1 RAD54B RAD54L RAD9A RALA RAN RANBP1 RANGAP1 RANGRF RAP2B RAPH1 RASSF1 RASSF4 RASSF7 RBM28 RBM44 RBM8A RBMX RCC1 RDH13 RECQL4 RFC2 RFC3 RFC4 RFC5 RHBDF2 RHOBTB3 RIMKLA RIOK1 RIPK2 RMI2 RMP64 RNASEH2B RNASEH2C RP9 RPA2 RPF2 RPL22L1 RPP14 RPUSD3 RRM1 RRP1B RRP7A RRP8 RRS1 RSL1D1 RSPH6A RTKN2 RTTN RUNX2 RUVBL2 SACK1D SACS SAE1 SAMHD1 SAPCD2 SASS6 SDAD1 SEMA3C SEPTIN9 SERPINB1 SERPINB5 SERPINE2 SFN SFXN4 SGO1 SGO2 SHCBP1 SHMT1 SHMT2 SKA3 SKP2 SLC11A1 SLC16A14 SLC16A6 SLC19A2 SLC1A5 SLC20A1 SLC25A19 SLC25A32 SLC25A38 SLC25A5 SLC26A6 SLC30A9 SLC37A2 SLC38A1 SLC7A1 SLC7A11 SLC7A5 SLC7A6 SMC1A SMC2 SMC4 SNAI2 SNAPC2 SNRPA SNRPA1 SNRPF SNRPG SNX25 SOCS2 SPC24 SPC25 SPCS3 SPDL1 SPSB4 SRM SRPK1 SRRT SRSF1 SRSF2 SRSF3 SRSF7 SRXN1 SSB ST3GAL5 STC1 STIL STK17A STMN1 STX11 SUV39H1 SYNCRIP TACC3 TAF13 TAF4B TAF9 TBX2 TCERG1 TCF19 TCOF1 TCP1 TDG TEFM TEX30 TFB1M THOC1 THOP1 THYN1 TICRR TIGAR TIMM10 TIMM17A TIMM44 TIMM50 TIMM8A TIMM8B TIPIN TK1 TLCD1 TLNRD1 TM4SF1 TMEM40 TMEM41A TMEM70 TMPO TNFAIP3 TOMM40 TONSL TOP2A TOPBP1 TP53 TPX2 TRA2B TRAIP TREX2 TRIB3 TRIM35 TRIP13 TRMT6 TROAP TSEN54 TTC27 TTK TTLL12 TUBA4A TUBB TUBB2A TUBB4B TUBB6 TUBG2 TXN TXNL4A TXNRD1 TYMS UBA2 UBA6 UBE2C UBE2N UBE2S UCHL1 UCK2 UGT1A6 UHRF1 UMPS UNG USP1 USP39 UTP15 VDAC1 VIM VRK1 WDHD1 WDR12 WDR3 WDR36 WDR4 WDR43 WDR46 WDR62 WDR74 WNK2 XPO1 XRCC2 YARS2 YRDC YWHAH ZDHHC13 ZDHHC7 ZGRF1 ZMYND19 ZNF367 ZNF593 ZNF789 ZPR1 ZW10 ZWILCH ZWINT
Column: mmc5.xlsx-Table_S4-Unnamed_5
Caption: genes with FPKM >1 in at least one sample. Among ∼2,000 DE genes found (**Table S4**)  Table S4. Differential Expression Results for WT and AVL9- or DENND5A-KD Cells, Related to Figure 4

Genes (1524): A4GALT ABAT ABCA13 ABCA2 ABCA5 ABCC2 ABCD4 ABHD10 ABHD14B ABHD15 ABLIM2 ABTB1 ACAA2 ACACB ACAD11 ACAP1 ACAP3 ACBD4 ACCS ACE2 ACOT11 ACOT12 ACOT6 ACOX3 ACP5 ACSM3 ACVR1B ADAM33 ADAMTS1 ADAMTS4 ADARB1 ADGRB2 ADGRG1 ADGRG3 ADGRL1 ADHFE1 ADM2 ADPRS ADSS1 AGA AGAP2 AGBL2 AGBL5 AGO4 AGPAT1 AGPAT3 AGR2 AGRN AHCYL2 AIG1 AJM1 AK8 AKIRIN2 ALDH1A1 ALDOC ALKBH6 ALOX5 ALPK1 ALPL AMBRA1 AMDHD1 AMIGO1 AMIGO2 AMT ANGEL1 ANKRD53 ANKRD6 ANKS4B ANO9 ANTXR1 ANXA5 AP3M2 AP4M1 AP5Z1 APBB3 APCDD1 APH1B APOBEC1 APOBR APP APPL2 AQP5 ARB2A ARF5 ARHGAP24 ARHGAP42 ARHGEF10L ARHGEF11 ARHGEF25 ARID5B ARL16 ARL3 ARL4C ARMC12 ARMC3 ARMC9 ARMCX5 ARNT2 ARRDC2 ARRDC3 ARRDC4 ARSD ARSK ASAP3 ASB15 ASB9 ASPHD2 ASS1 ATAT1 ATF5 ATG10 ATG13 ATG16L2 ATG2A ATOSA ATP1A1 ATP6V1B1 ATP8A1 ATP8B2 ATP8B3 ATXN7L1 AVPR2 AXIN2 AZIN2 B3GALT4 B3GNT7 B4GAT1 B9D1 BABAM2 BACE1 BAD BAHCC1 BAIAP2 BARX2 BATF2 BAZ2B BBOF1 BBS12 BBS2 BBS4 BCAM BCAS1 BCAS4 BCHE BCL2 BCL2L11 BCL2L14 BDH2 BEND6 BHLHE40 BICC1 BICD1 BLNK BLOC1S1 BLTP1 BMAL2 BMF BNIP3 BPHL BPI BSG BST2 BTBD19 BTBD2 BTBD8 BTBD9 BTG1 BTN1A1 BTRC C12orf57 C16orf46 C19orf12 C1R C1RL C1S C1orf116 C1orf167 C1orf210 C22orf15 C22orf23 C2orf42 C2orf81 C3 C6orf52 CA11 CA13 CA14 CA2 CA5B CABCOCO1 CABP7 CACNB3 CADM1 CADPS2 CALCOCO1 CALHM1 CALHM2 CARF CARHSP1 CASTOR1 CASZ1 CATSPERG CBARP CCDC107 CCDC148 CCDC157 CCDC158 CCDC159 CCDC160 CCDC171 CCDC181 CCDC186 CCDC191 CCDC198 CCDC30 CCDC57 CCNDBP1 CCNG2 CCPG1 CCS CD302 CD74 CD81 CD82 CDC14A CDC14B CDC42EP4 CDH16 CDH24 CDKL4 CDKN1B CEBPB CELSR1 CELSR2 CEND1 CEP131 CEP250 CERK CERKL CES2 CETN2 CFAP119 CFAP126 CFAP184 CFAP20DC CFAP210 CFAP221 CFAP276 CFAP300 CFAP410 CFAP418 CFAP54 CFAP69 CFAP70 CFAP91 CFD CFI CFTR CHD2 CHD6 CHGA CHMP2A CHRM4 CHRNB4 CHRNE CHST1 CHST4 CHURC1 CIITA CILP2 CIMIP2B CIMIP6 CIRBP CISD1 CITED2 CLBA1 CLCN2 CLCN4 CLDN10 CLDN2 CLEC7A CLHC1 CLIC2 CLIC4 CLK1 CLMN CLSTN1 CLTRN CLXN CLYBL CMBL CMTM3 CMTM6 CNNM3 COL18A1 COL21A1 COL27A1 COPZ2 COQ8A CPAMD8 CPE CPEB3 CPEB4 CPLANE2 CPM CREB3L1 CREBL2 CREBRF CROCC CRY2 CRYM CSPP1 CST7 CSTPP1 CTDSP2 CTNNB1 CTSF CTSH CTSS CTTNBP2 CUL7 CUL9 CUX1 CXXC5 CXorf38 CYB561D1 CYBA CYP20A1 CYP27A1 CYP39A1 CYP4V2 D2HGDH DAB2 DAB2IP DACH1 DAG1 DAGLA DAO DAW1 DBN1 DBP DCDC2 DDAH2 DDIT3 DDIT4 DDO DDX60 DECR1 DEGS2 DENND2A DENND2B DENND6B DEPTOR DGAT2 DGCR2 DGUOK DHDH DHRS1 DHRS11 DHRS3 DHX40 DHX58 DIPK1A DIS3L2 DISP3 DLG2 DLL4 DMTN DNAAF4 DNAH11 DNAI4 DNAI7 DNAJB13 DNAJC12 DNAJC30 DNAL1 DNAL4 DOCK11 DOK2 DPCD DPP7 DPYD DQX1 DRC1 DRC10 DRC2 DRC3 DRC8 DTX3 DUSP18 DUSP22 DUSP26 DYDC2 DYNC2H1 DYNC2I1 DYNC2I2 DYNLRB2 DYRK1B DYRK3 DYSF EBF4 EBPL ECH1 ECM2 EDA EEPD1 EFCAB5 EFCAB6 EFCAB7 EFEMP1 EFHC1 EFNA1 EFNA4 EGF EGFL7 EGR1 ELL3 ELMOD2 EMID1 EML1 EMX2 ENKD1 ENOSF1 ENOX2 ENPP5 EPB41L4A EPHX1 EPHX2 EPHX3 EPM2A EPOR EPS8L1 ERBB2 ERBB3 ERBB4 ERICH2 ERICH5 ETFB ETS2 ETV7 EVA1B EVC EVC2 EVI5L EVL EVPL EXD1 EXD3 EZH1 FAM107A FAM110B FAM117B FAM131A FAM131B FAM131C FAM13A FAM149A FAM161B FAM168A FAM171A2 FAM53A FAM78A FAM8A1 FANK1 FARP1 FAXDC2 FBLIM1 FBLN5 FBP1 FBP2 FBXL15 FBXL2 FBXL20 FBXL4 FBXO15 FBXO2 FBXO25 FBXO32 FBXO8 FBXW9 FCGRT FCHSD1 FCSK FGF1 FGF9 FGFR2 FGFR3 FGFR4 FGGY FHIT FHL3 FIBCD1 FLOT1 FLRT3 FLYWCH2 FMO4 FMO5 FNBP1 FNDC10 FNDC5 FOXJ1 FOXO4 FRAS1 FRRS1 FRS2 FUOM FUZ FXYD2 FYCO1 FZD4 GAA GAB1 GABARAPL1 GABBR1 GABRA3 GADD45G GALK1 GALNS GALNT11 GALNT12 GALNT16 GAMT GANC GAREM2 GARIN5A GAS1 GAS2L2 GBA1 GCGR GCNT2 GDF11 GDF9 GDPD1 GDPD5 GGA2 GIGYF1 GJB1 GLB1L GLIPR2 GLIS2 GLIS3 GLTPD2 GLYCTK GNA14 GNB5 GNG4 GNG7 GOLM2 GPC4 GPI GPLD1 GPR108 GPR160 GPR176 GPT GRAMD1C GRB7 GRK3 GRTP1 GSDME GSTM4 GTPBP2 GUCA2A H2AJ H6PD HABP2 HACD4 HARBI1 HAS3 HBP1 HCFC1R1 HDAC11 HDAC5 HDAC6 HERPUD1 HEXIM2 HFE HHAT HID1 HINT2 HKDC1 HLA-DRA HLF HMGCL HNF1B HNF4A HNF4G HOGA1 HOMER3 HOMEZ HOXA1 HOXA13 HOXA2 HOXA3 HOXA5 HOXA6 HOXB13 HOXB2 HOXB3 HOXB8 HOXC4 HOXC5 HOXD3 HPCAL4 HSBP1 HSBP1L1 HSD17B14 HSD17B6 HSD17B8 HSPA1L HSPB1 HTR7 HVCN1 HYI HYKK IDO2 IDUA IFI35 IFI44L IFIT2 IFNE IFNLR1 IFT122 IFT172 IFT22 IFT27 IFT38 IFT52 IFT56 IFT80 IFT81 IFTAP IGF2 IGFBP4 IGFBP6 IGFBP7 IGFLR1 IKZF4 IL17RB IL1R1 ILDR1 INCA1 INHBB INPP5E INPP5J INPP5K INSYN1 IQCE IQSEC1 IRAK1BP1 IRF2BP2 IRF5 IRF9 IRX3 IRX5 ITGA1 ITGB6 ITGB8 ITM2C ITPKB ITPRID2 IVNS1ABP IZUMO1 JAM3 JARID2 JCHAIN JDP2 KALRN KANK1 KANSL1L KAT2B KATNIP KCNH3 KCNJ16 KCNK5 KCNQ1 KCP KCTD1 KCTD21 KDM3A KDM4B KDM5B KDM7A KHK KIAA0319L KIAA0513 KIAA0825 KIAA1614 KIAA1671 KIAA1755 KIAA1958 KIF12 KIF13B KIF9 KIFC2 KLC3 KLC4 KLF11 KLF12 KLF3 KLF9 KLHDC9 KLHL14 KLHL22 KLHL24 KLHL3 KMT5C KRABD2 KRABD3 L3MBTL1 LAMB2 LAMB3 LARGE1 LBH LBP LCAT LDAH LGALS2 LIAT1 LIMCH1 LIMD2 LMF1 LMNTD2 LPIN1 LRAT LRFN3 LRGUK LRIG2 LRP1 LRP3 LRP5 LRPAP1 LRRC34 LRRC46 LRRC49 LRRC73 LRRC75B LRRIQ1 LRRK2 LSAMP LTBP3 LY6E LYPD6B LYRM1 LZTS2 MAB21L3 MACROD1 MAGEF1 MAK MAMLD1 MAN1C1 MAN2A2 MAP1A MAP1LC3A MAP3K1 MAP3K12 MAP4K1 MAP7D2 MAPK15 MAPK4 MAPK8IP1 MAPRE3 MARCHF8 MAVS MB21D2 MBP MBTD1 MCCD1 MCOLN1 MEAK7 MEF2A MEIS3 MELTF METTL23 METTL24 METTL27 MFAP3L MGAT3 MGMT MIB2 MINDY4 MIOX MKS1 MLF1 MLH3 MLLT3 MLLT6 MLXIPL MME MMP14 MMRN2 MOCS1 MOK MORC4 MORN4 MSLN MTARC2 MTFR1L MTSS1 MTURN MUC1 MUC20 MX1 MXD4 MYCBPAP MYH14 MYH7B MYLIP MYO1B MYO1D MYO5C MYORG MYOZ1 MYPOP MYRF MZF1 N4BP2L1 NAPB NAPRT NAT14 NATD1 NAV1 NAXD NBEA NBR1 NCALD NCKAP5 NCKAP5L NCOA1 NCOA2 NDRG1 NDRG2 NECAB3 NEDD9 NEIL1 NEK10 NEK11 NEK7 NEK8 NENF NEO1 NEU3 NFAT5 NFATC1 NFATC4 NFE2L1 NHERF2 NICN1 NICOL1 NIPAL3 NISCH NIT2 NMB NME7 NOL4L NOP53 NOTCH3 NOVA1 NPAS2 NPC2 NPDC1 NPEPL1 NPHP1 NPHP4 NPR1 NPRL3 NR3C1 NR5A2 NREP NRP1 NRXN2 NSMCE1 NSUN7 NTN1 NTN4 NUDT13 NUDT2 NUDT8 NUPR1 NUPR2 NXPH4 NYNRIN OAF OASL OCIAD2 ODAD3 ODAD4 OGFR ONECUT1 OPHN1 ORAI2 ORC3 OSCP1 OSR1 OSR2 OTUB2 OTUD1 OTX1 OVGP1 P2RY14 P3H2 PAIP2B PALM PALM3 PAPSS2 PARD3B PARP8 PATJ PATZ1 PAX8 PBX2 PBXIP1 PCBD1 PCDH7 PCDHGC5 PCED1A PCGF2 PCMTD1 PCMTD2 PCP4L1 PCSK4 PCSK5 PCYOX1L PDCD4 PDE1A PDE9A PDGFC PDGFD PDZK1 PDZK1IP1 PEBP4 PEG10 PELI3 PEPD PER2 PEX10 PEX11G PEX26 PFKL PGAP3 PGGHG PHC1 PHF21A PHKA1 PIGL PIGR PIGS PIGT PIH1D2 PIK3IP1 PIK3R1 PIPOX PITPNM1 PITX2 PKD2 PKDCC PKHD1 PKIG PKP4 PLA2G2C PLA2G6 PLAG1 PLBD2 PLCD3 PLCH1 PLCXD3 PLD3 PLEKHA1 PLEKHA2 PLEKHA4 PLEKHA5 PLEKHA7 PLEKHB1 PLEKHH1 PLEKHM3 PLIN3 PLPP3 PLPPR2 PLXND1 PNPLA4 PNPLA6 PNPLA7 PNPO PNRC1 PODN POFUT4 PORCN POU2AF1 POU2AF2 POU2AF3 PPIP5K1 PPM1M PPP1R12B PPP1R14A PPP1R15A PPP1R1B PPP1R3C PPP1R9A PPP2R3A PPP2R5A PPT2 PRAM1 PRDM16 PRKCSH PROB1 PROCA1 PROM1 PRR13 PRR15L PRSS12 PSD PTCH1 PTOV1 PTP4A3 PTPN14 PTPRF PTPRG PTPRJ PTPRS PTS PXMP2 QRFP QSOX1 RAB11FIP4 RAB15 RAB17 RAB26 RAB36 RAB39B RAB6B RALGAPA2 RAMP1 RANBP3L RAP1GAP RAPGEFL1 RARG RARRES1 RARS2 RASIP1 RASSF10 RASSF9 RAVER2 RBM5 RBP4 RCBTB2 RDH5 RECQL5 REEP6 RELT RENBP REPS2 RERG RETREG3 RFX2 RFX3 RGL1 RGS11 RGS22 RHBDL1 RHBG RHOU RHPN1 RIBC1 RIIAD1 RILP RIMBP2 RIMKLB RIN2 RIN3 RIPOR2 RIPOR3 RIPPLY1 RLBP1 RMND5A RNASE4 RNASEL RNF122 RNF128 RNF130 RNF215 RNF216 RNF32 RNF39 RNF44 RNLS ROM1 ROPN1L RORC RPGR RPGRIP1L RPH3AL RPS6KL1 RSBN1 RSPH14 RSPH3 RSPH9 RTP2 RUFY1 RUNX1 RWDD3 RXRB S100P SACK1E SALL1 SALL2 SAMD11 SAMTOR SARAF SAT1 SBF2 SCAND1 SCG5 SCMH1 SCNN1A SCP2 SCRN2 SCTR SCUBE3 SDC3 SDCCAG8 SDSL SEC14L3 SELENBP1 SELENON SELENOP SEMA4B SEMA4D SEMA4G SEMA5A SEMA6B SEMA6C SENP8 SEPTIN5 SERHL2 SERPINF2 SERPING1 SESN2 SESN3 SFI1 SFMBT2 SFTPD SGPP2 SGSH SGSM2 SH2D3A SH3BP2 SHLD2 SHROOM4 SIAE SIDT2 SIK2 SIX5 SLC12A2 SLC16A12 SLC16A13 SLC16A2 SLC16A3 SLC1A4 SLC1A7 SLC20A2 SLC22A12 SLC22A2 SLC22A23 SLC23A1 SLC25A21 SLC25A23 SLC25A27 SLC25A42 SLC26A1 SLC26A11 SLC27A1 SLC27A3 SLC2A12 SLC2A9 SLC33A2 SLC35E2B SLC35E4 SLC37A4 SLC38A3 SLC39A4 SLC41A3 SLC43A2 SLC44A2 SLC44A4 SLC46A3 SLC48A1 SLC49A4 SLC4A8 SLC50A1 SLC5A9 SLC60A1 SLC67A1 SLC6A6 SLC6A9 SLC7A4 SLC8B1 SLIT3 SMARCA2 SMARCD3 SMIM14 SMIM3 SMO SMTNL2 SNCG SNED1 SNN SNX24 SNX29 SNX32 SOCS3 SORD SORL1 SOX13 SOX4 SP5 SPA17 SPACA9 SPAG1 SPAG6 SPARCL1 SPATA17 SPATA24 SPATA6 SPATA6L SPHK1 SPNS3 SPP1 SPPL3 SPRED3 SPSB3 SPTSSB SRCIN1 SRD5A1 SSBP2 SSBP3 SSC5D SSPN ST6GALNAC2 STARD10 STAT3 STEAP3 STK33 STOM STX19 STXBP4 STXBP6 STYXL1 SUGCT SUOX SUSD6 SYNC SYNE1 SYNE2 SYNE4 SYNGAP1 SYT11 SYT5 SYT7 SYTL2 SZT2 TAF9B TAPBP TBC1D10C TBC1D2B TBC1D4 TBKBP1 TBXAS1 TCAP TCEA2 TCN2 TCP11 TCP11L2 TCTN1 TCTN2 TEF TEKT1 TENM4 TEP1 TEX26 TEX9 TFCP2L1 TFEB TGFBR3 THNSL2 THRA THSD1 THSD4 THUMPD2 TIGD4 TIGD5 TIGD6 TIMP2 TIMP4 TJP3 TKFC TLE2 TLE3 TMBIM6 TMC4 TMEM101 TMEM117 TMEM125 TMEM132A TMEM140 TMEM145 TMEM150A TMEM164 TMEM171 TMEM184A TMEM200A TMEM222 TMEM229B TMEM234 TMEM237 TMEM240 TMEM25 TMEM250 TMEM254 TMEM37 TMEM38A TMEM42 TMEM53 TMEM54 TMEM59 TMEM59L TMEM67 TMEM8B TMEM94 TMIE TMPRSS12 TMPRSS6 TMTC4 TMX4 TNFRSF11A TNFRSF1B TNK2 TNNI3 TNS1 TNS2 TOM1L1 TP53I11 TP53I3 TP53INP1 TPGS1 TPP1 TPPP TRIB1 TRIB2 TRIL TRIM41 TRIM46 TRIM9 TRMO TRPM3 TRPM4 TRPM8 TSC22D3 TSC22D4 TSGA10 TSHZ1 TSNARE1 TSNAXIP1 TSPAN1 TSPAN14 TSPAN15 TSPAN33 TSPAN5 TSPYL5 TST TSTD1 TTC21A TTC23L TTC34 TTC38 TTC8 TTLL10 TXNDC16 TXNIP TYRO3 UBXN10 UBXN11 UCKL1 UNC119 UNC13B UNC5CL UNC93B1 UPK3B UROS USE1 USH1C USP49 USP54 UVRAG VANGL2 VASN VAT1 VAX2 VCAN VEGFA VEPH1 VILL VLDLR VMAC VMO1 VNN1 VPS13B VPS37D VPS9D1 VRK3 VSIG10L VSIR VWA1 VWA2 VWA3A VWA5B2 WBP1L WDPCP WDR19 WDR31 WDR90 WDR97 WDTC1 WFDC2 WLS WNT2 WNT9A XPA XPR1 YBX2 YPEL1 YPEL2 YPEL3 YPEL4 YPEL5 ZBTB12 ZBTB20 ZBTB25 ZBTB37 ZBTB5 ZBTB7C ZC2HC1C ZC3H6 ZCWPW2 ZDHHC1 ZDHHC15 ZDHHC24 ZER1 ZFP2 ZFP30 ZFP36L1 ZFP62 ZFTA ZFYVE1 ZFYVE28 ZHX2 ZKSCAN1 ZKSCAN5 ZKSCAN8 ZMYM3 ZMYND10 ZMYND8 ZNF12 ZNF134 ZNF180 ZNF197 ZNF2 ZNF211 ZNF214 ZNF234 ZNF260 ZNF264 ZNF268 ZNF287 ZNF292 ZNF3 ZNF32 ZNF329 ZNF331 ZNF333 ZNF35 ZNF362 ZNF383 ZNF395 ZNF396 ZNF397 ZNF432 ZNF446 ZNF467 ZNF484 ZNF514 ZNF524 ZNF526 ZNF527 ZNF565 ZNF572 ZNF582 ZNF606 ZNF618 ZNF619 ZNF624 ZNF629 ZNF652 ZNF653 ZNF688 ZNF689 ZNF699 ZNF782 ZNF785 ZNF791 ZNF8 ZNF81 ZNF821 ZNF827 ZNF84 ZNF850 ZNF853 ZNRF3 ZPLD1 ZRANB3 ZSCAN2 ZSCAN30 ZSCAN31 ZSWIM4 ZSWIM9
Column: mmc5.xlsx-Table_S4-Unnamed_6
Caption: genes with FPKM >1 in at least one sample. Among ∼2,000 DE genes found (**Table S4**)  Table S4. Differential Expression Results for WT and AVL9- or DENND5A-KD Cells, Related to Figure 4

Paper: PMC7567049 (part 3 of 8)
